Paper: PMC8986149
Source: Rummagene, which extracts columns of genes from supplementary tables. Genes are given as human symbols even where the study used another organism, and not in the table's order.

Column: Table_1.xlsx-Patient_plots-Unnamed_1; Table_1.xlsx-Patient_summary_plot-Unnamed_0
Caption: The original contributions presented in the study are included in the article/ **Supplementary Material**  Click here for additional data file
Genes (28): MLH1, RAF1, KIT, CTNNB1, RB1, FBXW7, KRAS, POLE, ROS1, TERT, NRAS, MTOR, MSH6, CHEK2, PIK3CA, APC, MRE11, MYC, CDKN2A, EGFR, CDH1, TP53, STK11, SMAD4, BRAF, PTEN, RET, ESR1

Column: Table_1.xlsx-Patient_variant_frequency-APC
Caption: The original contributions presented in the study are included in the article/ **Supplementary Material**  Click here for additional data file
Genes (27): MRE11, ROS1, MLH1, FBXW7, RAF1, NRAS, TERT, STK11, RET, BRAF, MYC, TP53, KRAS, CDKN2A, PIK3CA, MTOR, MSH6, CHEK2, CDH1, EGFR, KIT, SMAD4, RB1, PTEN, CTNNB1, ESR1, POLE

Column: Table_1.xlsx-Variant-drug_association-Unnamed_1
Caption: The original contributions presented in the study are included in the article/ **Supplementary Material**  Click here for additional data file
Genes (21): ESR1, MTOR, KIT, ROS1, STK11, POLE, FBXW7, EGFR, APC, KRAS, BRAF, SMAD4, MRE11, PTEN, CHEK2, TP53, NRAS, TERT, RB1, MYC, PIK3CA
